Paper: PMC13720922 (part 1 of 4)
Gene lists read by software from the paper's tables and supplementary files (Rummagene). Names were converted to human gene symbols, whatever the organism studied; row order is not kept.

Column: oc6c00922_si_002.xlsx-TableS4_5NinAlkvPGO_-ox-Gene
Genes (1087): AARS1, ACAA1, ACADVL, ACAT1, ACAT2, ACIN1, ACLY, ACO2, ACOT1, ACOT13, ACOT9, ACTB, ACTC1, ACTN1, ACTN4, ACTR1A, ADAM9, ADAR, ADD2, ADNP, ADRM1, ADSL, ADSS2, AGFG1, AGPS, AGR2, AGTRAP, AHNAK, AHNAK2, AHSA1, AIFM1, AK1, AK2, AK3, AKAP1, AKAP12, AKR1B1, AKR1B10, AKR1C2, AKR1C3, ALDH16A1, ALDH18A1, ALDH1A1, ALDH1B1, ALDH3A2, ALDH7A1, ALKBH5, ALKBH7, ALYREF, ANP32B, ANXA1, ANXA2, ANXA3, ANXA5, AP2M1, APEX1, API5, APRT, ARFIP1, ARHGAP1, ARHGDIA, ARID1A, ARL6IP5, ARPC2, ARPC4, ASNS, ASPH, ATAD3B, ATF7IP, ATIC, ATP2B1, ATP5F1A, ATP5F1B, ATP5IF1, ATP5MG, ATP5PD, ATP5PF, ATP5PO, ATP6AP1, ATP6V1B2, ATXN2, ATXN2L, BAG2, BAG6, BCAM, BCAP31, BCAR1, BCAS2, BCLAF1, BLVRB, BPTF, BRIX1, BTF3, BTF3L4, BYSL, BZW1, BZW2, CAD, CALD1, CALM1, CALU, CANX, CAP1, CAPRIN1, CAPZA1, CAPZA2, CAST, CAV1, CAVIN1, CAVIN2, CBR1, CBS, CCAR1, CCAR2, CCDC124, CCDC137, CCDC47, CCDC6, CCNK, CCNT1, CCT2, CCT3, CCT4, CCT5, CCT6A, CCT8, CD44, CD99, CD99L2, CDC27, CDC5L, CDK1, CDK9, CDV3, CENPV, CERS2, CHAMP1, CHCHD3, CHD4, CHLSN, CHMP2A, CHMP4A, CHP1, CIC, CIRBP, CKAP4, CLASP2, CLCC1, CLTA, CLTB, CLTC, CMPK1, CNOT12, CNPY2, CNTN1, COA4, COLGALT1, COPG1, COPZ1, CORO1C, COX5B, CPLANE1, CPS1, CPSF1, CPSF6, CPSF7, CREB1, CRIP1, CRYZ, CS, CSK, CSNK2A1, CST3, CSTF2, CSTF3, CTNNA1, CTNNB1, CTNND1, CTSD, CTSL, CTTN, CUL1, CWC15, CYB5A, CYB5B, DBI, DBN1, DBNL, DCBLD2, DCTN1, DCTN4, DCTPP1, DDB1, DDOST, DDRGK1, DDTL, DDX1, DDX17, DDX19A, DDX21, DDX24, DDX27, DDX3X, DDX42, DDX46, DDX47, DDX5, DDX51, DDX54, DDX56, DDX6, DECR1, DERL2, DFFA, DHX15, DHX9, DIABLO, DIDO1, DLAT, DLD, DNAAF5, DNAJB1, DNAJB11, DNAJC8, DNM1L, DNMT1, DOCK5, DPYSL2, DSG2, DTD1, DTYMK, DUT, DYNC1H1, DYNC1I2, DYNC1LI1, DYNC1LI2, DYNLRB1, EBNA1BP2, ECH1, ECHS1, ECI1, ECI2, EDC4, EDF1, EEA1, EEF1A1, EEF1D, EEF1E1, EEF1G, EEF2, EFHD2, EFTUD2, EGFR, EHD1, EHD2, EHMT1, EIF2S3, EIF3A, EIF3B, EIF3CL, EIF3D, EIF3E, EIF3G, EIF3H, EIF3I, EIF3J, EIF3K, EIF4A1, EIF4A3, EIF4B, EIF4EBP1, EIF4G1, EIF4G2, EIF4H, EIF5, EIF5A, ELAVL1, ELF1, EMC10, EMC4, EMC7, EMD, EML4, ENAH, ENO1, ENO2, EP400, EPB41L1, EPB41L2, EPHX1, EPN1, EPRS1, EPS8L2, ERH, ERP29, ERP44, ESYT2, ETF1, ETFA, ETFB, EXOSC6, EXOSC9, EZR, FAF2, FAH, FAM107B, FAM120A, FARSA, FARSB, FASN, FAU, FBL, FDX1, FDXR, FEN1, FH, FIP1L1, FKBP11, FKBP1A, FKBP3, FKBP4, FLNA, FLNB, FMR1, FOXK1, FSCN1, FTSJ3, FUBP1, FUBP3, FUS, FXR1, FXR2, G3BP1, G6PD, GAA, GADD45GIP1, GALNT2, GANAB, GAPDH, GARS1, GART, GATAD2A, GATAD2B, GDI2, GINS3, GLRX5, GLUD1, GMPS, GNB2, GOLIM4, GOLM1, GOLPH3, GORASP2, GOT1, GOT2, GPC1, GPI, GPKOW, GPRC5A, GRB2, GSK3A, GSN, GSR, GSTK1, GTF2F2, GTF2I, H1-10, H1-2, H1-4, H1-5, H2AC20, H2AC6, H2AZ1, H2BC12, H2BC26, H3C1, H4C1, HACD2, HACD3, HADHA, HADHB, HBA2, HCFC1, HDGF, HDLBP, HEXIM1, HIF1AN, HINT1, HINT2, HMG20A, HMGA2, HMGCS1, HMOX1, HNRNPA1, HNRNPA2B1, HNRNPA3, HNRNPAB, HNRNPC, HNRNPCL3, HNRNPD, HNRNPF, HNRNPH1, HNRNPH3, HNRNPK, HNRNPL, HNRNPM, HNRNPR, HNRNPU, HNRNPUL1, HSD17B10, HSP90AA1, HSP90AB1, HSP90B1, HSPA1A, HSPA1L, HSPA5, HSPA8, HSPA9, HSPB1, HSPD1, HSPE1, HSPH1, HUWE1, HYOU1, IAH1, IARS2, IDH3A, IDH3B, IGF2BP1, IK, ILF3, IMMT, IQGAP1, IRF2BP1, IRF2BP2, ISCU, IVD, IWS1, JAGN1, JPT1, JPT2, JUP, KARS1, KDM1A, KDM3B, KGD4, KHDRBS1, KHSRP, KIDINS220, KIF5B, KPNA2, KPNB1, KRT15, KRT18, KRT19, KRT7, KRT8, KTN1, LACTB2, LAMA5, LAMTOR3, LANCL1, LARP1, LARP4B, LASP1, LDHA, LDHB, LEMD2, LEO1, LGALS1, LIN7A, LIN7C, LMNA, LMNB1, LMNB2, LRPPRC, LRRC47, LRRC59, LRRFIP1, LSM14A, LYAR, LYRM4, M6PR, MAGED2, MAGOH, MAP1B, MAP4, MAP7D1, MAPK1, MAPRE1, MARCKS, MARCKSL1, MARK2, MARK3, MARS1, MATR3, MAVS, MAX, MBNL1, MCM2, MCM3, MCM4, MCM6, MCM7, MDC1, MDH2, MESD, METTL1, MFF, MISP, MIX23, MKI67, MLF2, MMGT1, MORC2, MPRIP, MPST, MRE11, MRPL11, MRPL14, MRPL15, MRPL19, MRPL58, MRPS16, MRPS22, MRPS23, MRPS28, MRPS31, MRPS34, MRRF, MSH6, MSN, MTA2, MTDH, MTHFD2, MUC5AC, MUC5B, MVP, MYBBP1A, MYDGF, MYH9, MYL6, MYO18A, MYO1C, MYOF, NACA, NAMPT, NANS, NAP1L1, NAP1L4, NASP, NBN, NCKAP1, NCOR1, NCOR2, NDUFA2, NDUFA6, NDUFAF2, NDUFB10, NDUFB9, NDUFV1, NDUFV2, NELFB, NELFE, NENF, NFU1, NHERF1, NIBAN2, NIPSNAP1, NLN, NME2, NOLC1, NONO, NOP14, NOP16, NOP2, NOP53, NPM1, NPM3, NQO1, NRCAM, NSD1, NSDHL, NSFL1C, NSRP1, NSUN2, NSUN5, NUCB1, NUCKS1, NUCLEOLIN, NUDC, NUDT19, NUDT21, NUFIP2, NUMA1, NUP153, NUP214, NUP35, NUP50, NUP98, OCIAD1, OGDH, OGFR, OS9, P4HB, PA2G4, PABPC1, PABPN1, PAF1, PAFAH1B1, PAGR1, PAK2, PAK4, PALLD, PAWR, PCBD1, PCBP1, PCBP2, PCK2, PCNP, PDAP1, PDCD2L, PDCD5, PDCD6, PDCD6IP, PDHA1, PDIA3, PDIA4, PDIA6, PDLIM1, PDLIM5, PDLIM7, PDS5A, PDXDC1, PELP1, PFDN6, PGAM1, PGAM5, PGD, PGK1, PGRMC2, PHB1, PHB2, PICALM, PIR, PKLR, PKM, PLEC, PLIN3, PLOD2, PLRG1, PLS3, PNN, PNP, PNPO, PNPT1, POLDIP3, POLE3, POLE4, POLR2C, POR, POTEE, PPA1, PPA2, PPIA, PPIB, PPIF, PPIL1, PPM1G, PPP1CA, PPP1CB, PPP1R10, PPP1R12A, PPT1, PQBP1, PRDX1, PRDX3, PRDX5, PRDX6, PRKCSH, PRKDC, PRMT5, PRPF3, PRPF31, PRPF4, PRPF8, PRPSAP1, PRRC2A, PRRC2C, PSAT1, PSMA1, PSMA2, PSMA3, PSMA5, PSMA6, PSMB1, PSMB2, PSMB3, PSMB4, PSMB5, PSMC1, PSMC2, PSMC3, PSMC4, PSMD11, PSMD2, PSMD3, PSMD4, PSMD5, PSMD7, PSME1, PSME3, PSMF1, PTBP1, PTGES2, PTGR1, PTMA, PTMS, PTPA, PUF60, PYCARD, PYGB, PYM1, QARS1, QKI, RAB10, RAB11A, RAB11FIP5, RAB14, RAB1B, RAB21, RAB5A, RAB5C, RAB6A, RAB7A, RAB8A, RACK1, RAD23B, RALY, RANBP1, RANBP3, RARS1, RAVER1, RBM10, RBM12, RBM14, RBM15, RBM17, RBM25, RBM3, RBM33, RBM39, RBM42, RBMX, RBPMS, RCC2, RCN1, RDX, RFC4, RIF1, RIOX1, RNF213, RNF40, RNPS1, RPIA, RPL10A, RPL12, RPL13, RPL13A, RPL15, RPL17, RPL18, RPL19, RPL21, RPL22, RPL23A, RPL24, RPL26, RPL27, RPL27A, RPL28, RPL29, RPL3, RPL30, RPL31, RPL32, RPL34, RPL35, RPL36, RPL37, RPL38, RPL4, RPL5, RPL7, RPL7A, RPL8, RPLP2, RPN1, RPRD1B, RPRD2, RPS10, RPS11, RPS12, RPS13, RPS14, RPS15, RPS15A, RPS17, RPS18, RPS19, RPS2, RPS20, RPS21, RPS24, RPS25, RPS26, RPS27L, RPS28, RPS3, RPS3A, RPS4X, RPS5, RPS6, RPS6KA3, RPS7, RPS8, RPS9, RPSA, RRAS, RRBP1, RRP12, RRP15, RRP1B, RRP8, RRP9, RTCB, RTN3, RTN4, RTRAF, RUVBL2, S100A4, SAE1, SAFB, SAP18, SARNP, SARS2, SART1, SART3, SCAF4, SCAF8, SCAMP2, SCAMP3, SCO1, SCRIB, SDF4, SEC16A, SEC22B, SEC23A, SEC61B, SEC61G, SEL1L, SEPHS1, SEPTIN11, SEPTIN14, SEPTIN7, SEPTIN8, SEPTIN9, SERBP1, SERPINH1, SET, SF1, SF3A1, SF3A2, SF3A3, SF3B1, SF3B2, SF3B4, SF3B5, SF3B6, SFN, SFPQ, SFXN1, SGTA, SHMT2, SIPA1L3, SLC12A2, SLC1A5, SLC25A11, SLC25A3, SLC25A5, SLC3A2, SLC4A2, SLC7A5, SLIRP, SLX9, SMARCC1, SMARCC2, SMARCE1, SMC1A, SMC3, SMC4, SMNDC1, SNAP25, SND1, SNRNP200, SNRNP70, SNRPA, SNRPA1, SNRPB2, SNRPD1, SNRPD2, SNRPD3, SNRPE, SNW1, SNX1, SNX12, SNX6, SON, SPAG9, SPCS2, SPR, SPRYD4, SPTAN1, SPTBN1, SQOR, SQSTM1, SRFBP1, SRP14, SRP9, SRPRB, SRRM1, SRRM2, SRRT, SRSF1, SRSF2, SRSF3, SRSF4, SRSF6, SRSF7, SRSF9, SSB, SSBP1, STAU1, STIP1, STMN1, STOML2, STX7, SUB1, SUCLG2, SUGT1, SUMF2, SUMO1, SUPT5H, SUPT6H, SUPV3L1, SURF6, SYAP1, SYMPK, SYNJ2BP, TACC1, TAF10, TAF15, TAGLN2, TALDO1, TARDBP, TARS1, TAX1BP3, TBCA, TBCB, TCERG1, TCOF1, TCP1, TFAM, TFG, TGOLN2, THRAP3, TIMCC, TIMM50, TJP1, TKFC, TKT, TLN1, TMED9, TMEM109, TMEM205, TMEM214, TMEM43, TMOD3, TMPO, TMX1, TNFAIP2, TNS3, TOM1, TOM1L1, TOR1AIP1, TP53BP1, TP53RK, TPD52L2, TPM1, TPM2, TPM3, TPM4, TPR, TRA2B, TRAM1, TRAP1, TRIM28, TRIO, TRIP12, TRIR, TRMT61A, TSPYL1, TSR1, TST, TTC19, TUBA1B, TUBA8, TUBB, TUBB3, TUBB4A, TUBB8, TUFM, TXLNG, TXNDC17, TXNDC5, U2AF2, UBA1, UBA2, UBAC2, UBAP2, UBAP2L, UBB, UBE2N, UBE2S, UBE2V1, UBFD1, UBQLN2, UBQLN4, UBXN4, UGDH, UGP2, UQCRC2, URI1, USP10, USP39, USP5, USP9X, UTP14A, VAMP3, VASP, VAT1, VCL, VCP, VDAC1, VDAC2, VIM, VPS29, WASF2, WBP11, WDR1, WDR33, WDR36, XRCC1, XRCC6, XRN2, YARS2, YBX1, YBX3, YIF1B, YLPM1, YTHDF3, YWHAB, YWHAE, YWHAG, YWHAH, YWHAQ, YWHAZ, ZC3H14, ZC3H4, ZC3HAV1, ZC3HC1, ZCCHC8, ZFP91, ZNF326, ZNF609, ZNF638, ZYX

Column: oc6c00922_si_002.xlsx-TableS4_5NinAlkvPGO_-ox-Mapped_Genes
Genes (74): ACOT2, ACTA1, ACTG1, ACTN1, AKR1B15, AKR1C1, ATAD3A, CCT6B, CHCHD2, CSNK2A3, CSTF2T, CTNNA2, DDT, DDX19B, DDX5, DDX50, DYNLRB2, EIF2S3B, EIF3C, EIF4A2, FUBP3, G3BP2, GDI1, GLUD2, GNB4, H1-3, H2AC18, H2AZ2, H2BK1, HNRNPA1L2, HNRNPA1L3, HNRNPH2, HSP90AB1, HSPA1B, HSPA2, KHDRBS2, KHSRP, KRT13, KRT15, KRT19, KRT75, LDHB, LIN7C, MAGOHB, MTHFD2L, MYH11, NONO, PABPC3, PABPC4, PCBP3, PDHA2, PGAM2, PPP1R12B, RAB11B, RBMXL1, RPL26L1, RPS4Y2, RPSA2, SEC23B, SLC25A6, SNRPG, SRSF8, SYNCRIP, TPM2, TPM3, TUBB4B, UBE2NL, UBQLN1, UQCRFS1, UTP14C, VAMP2, YBX3, YTHDF1, YWHAG

Column: oc6c00922_si_002.xlsx-TableS5_5NinAlkvPGO_ox-Gene
Genes (1091): AARS1, ACAA1, ACAA2, ACADVL, ACAT1, ACAT2, ACIN1, ACLY, ACO2, ACOT13, ACOT2, ACTB, ACTC1, ACTN1, ACTN4, ADAM9, ADAR, ADD2, ADNP, ADRM1, ADSL, ADSS2, AGFG1, AGPS, AGR2, AGTRAP, AHNAK, AHNAK2, AHSA1, AIFM1, AK1, AK2, AK3, AKAP1, AKAP12, AKR1B1, AKR1B10, AKR1B15, AKR1C2, AKR1C3, ALDH16A1, ALDH18A1, ALDH1A1, ALDH1B1, ALDH3A2, ALDH7A1, ALKBH5, ALKBH7, ALYREF, ANP32B, ANXA1, ANXA2, ANXA3, ANXA5, AP2M1, APEX1, API5, APRT, ARFIP1, ARHGDIA, ARID1A, ARL6IP5, ARPC2, ARPC4, ASNS, ASPH, ATF7IP, ATIC, ATP2B1, ATP5F1A, ATP5F1B, ATP5IF1, ATP5MG, ATP5PD, ATP5PF, ATP5PO, ATP6AP1, ATP6V1B2, ATXN2, ATXN2L, BAG2, BAG3, BAG6, BCAM, BCAP31, BCAR1, BCAS2, BCCIP, BCLAF1, BLVRB, BPTF, BTF3, BTF3L4, BYSL, BZW1, BZW2, CAD, CALD1, CALM1, CALU, CANX, CAP1, CAPRIN1, CAPZA1, CAPZA2, CAST, CAV1, CAVIN1, CAVIN2, CBR1, CCAR1, CCAR2, CCDC124, CCDC137, CCDC47, CCDC6, CCNK, CCNT1, CCT2, CCT3, CCT4, CCT5, CCT6A, CCT8, CD44, CD99, CD99L2, CDC27, CDC5L, CDK1, CDK2AP1, CDK9, CDV3, CERS2, CHAMP1, CHCHD3, CHD4, CHLSN, CHMP2A, CHMP4A, CHP1, CIRBP, CKAP4, CLASP2, CLCC1, CLPP, CLTA, CLTB, CLTC, CMPK1, CNOT12, CNPY2, CNTN1, COLGALT1, COPG1, COPZ1, CORO1C, COX5B, CPS1, CPSF6, CPSF7, CRIP1, CRYZ, CS, CSNK2A1, CST3, CSTF2, CSTF3, CTNNA1, CTNNB1, CTNND1, CTSD, CTSL, CTTN, CWC15, CYB5A, CYB5B, CYB5R3, DBI, DBN1, DBNL, DCBLD2, DCTN1, DCTN4, DCTPP1, DDB1, DDOST, DDRGK1, DDTL, DDX1, DDX17, DDX19A, DDX21, DDX24, DDX27, DDX3X, DDX42, DDX46, DDX47, DDX5, DDX51, DDX54, DDX56, DDX6, DECR1, DERL2, DFFA, DHX15, DHX9, DIABLO, DIDO1, DLAT, DLD, DNAAF5, DNAJB1, DNAJB11, DNAJC8, DNM1L, DOCK5, DPYSL2, DSG2, DTD1, DTYMK, DUT, DYNC1H1, DYNC1I2, DYNC1LI1, DYNC1LI2, DYNLRB1, EBNA1BP2, ECH1, ECHS1, ECI1, ECI2, EDC4, EDF1, EEA1, EEF1A1, EEF1D, EEF1E1, EEF1G, EEF2, EFHD2, EFTUD2, EGFR, EHD1, EHD2, EHMT1, EIF2S3, EIF3A, EIF3B, EIF3CL, EIF3D, EIF3E, EIF3G, EIF3H, EIF3I, EIF3J, EIF3K, EIF4A1, EIF4A3, EIF4B, EIF4G1, EIF4G2, EIF4H, EIF5, EIF5A, ELAVL1, ELF1, EMC10, EMC4, EMC7, EMD, EML4, ENAH, ENO1, ENO2, EP400, EPB41L1, EPB41L2, EPHX1, EPN1, EPRS1, EPS8L2, ERH, ERP29, ERP44, ESYT2, ETF1, ETFA, ETFB, EXOSC9, EZR, FADS2, FAF2, FAH, FAM107B, FAM120A, FARSA, FARSB, FASN, FAU, FBL, FDX1, FDXR, FEN1, FH, FIP1L1, FKBP11, FKBP1A, FKBP3, FKBP4, FLNA, FLNB, FMR1, FOXK1, FSCN1, FTSJ3, FUBP1, FUBP3, FUS, FXR1, FXR2, G3BP1, G6PD, GAA, GADD45GIP1, GALK1, GALNT2, GANAB, GAPDH, GARS1, GART, GATAD2A, GATAD2B, GDI2, GINS3, GLRX5, GLUD1, GMPS, GNB1, GNB2, GOLIM4, GOLM1, GOLPH3, GORASP2, GOT1, GOT2, GPC1, GPI, GPKOW, GPRC5A, GRB2, GSK3A, GSN, GSR, GSTK1, GTF2F2, GTF2I, H1-10, H1-2, H1-4, H1-5, H2AC20, H2AC6, H2AZ1, H2BC12, H2BC26, H3C1, H4C1, HACD2, HACD3, HADHA, HADHB, HBA2, HCFC1, HDDC3, HDGF, HDLBP, HEXIM1, HIF1AN, HINT1, HINT2, HMG20A, HMGA2, HMGCS1, HMOX1, HNRNPA1, HNRNPA2B1, HNRNPA3, HNRNPAB, HNRNPC, HNRNPCL3, HNRNPD, HNRNPF, HNRNPH1, HNRNPH3, HNRNPK, HNRNPL, HNRNPM, HNRNPR, HNRNPU, HNRNPUL1, HSD17B10, HSP90AA1, HSP90AB1, HSP90B1, HSPA1A, HSPA1L, HSPA4L, HSPA5, HSPA8, HSPA9, HSPB1, HSPD1, HSPE1, HSPH1, HUWE1, HYOU1, IAH1, IARS2, IDH3A, IGF2BP1, IK, ILF3, IMMT, IQGAP1, IRF2BP1, IRF2BP2, ISCU, ITGA3, IVD, IWS1, JAGN1, JPT1, JPT2, JUP, KARS1, KDM1A, KDM3B, KGD4, KHDRBS1, KHSRP, KIDINS220, KIF5B, KPNA2, KPNB1, KRT13, KRT18, KRT19, KRT7, KRT8, KTN1, LACTB2, LAMA5, LAMTOR3, LANCL1, LARP1, LARP4B, LASP1, LDHA, LDHB, LEMD2, LEO1, LIN7A, LIN7C, LMNA, LMNB1, LMNB2, LRPPRC, LRRC47, LRRC59, LRRFIP1, LSM14A, LYRM4, M6PR, MAFG, MAGED2, MAGOH, MAP1B, MAP4, MAP7D1, MAPK1, MAPRE1, MARCKS, MARCKSL1, MARK2, MARS1, MATR3, MAVS, MAX, MBNL1, MCM2, MCM3, MCM4, MCM6, MCM7, MDC1, MDH2, MESD, METTL1, MFF, MISP, MIX23, MKI67, MLF2, MMGT1, MORC2, MOXD1, MPRIP, MPST, MRE11, MRPL11, MRPL14, MRPL15, MRPL19, MRPL58, MRPS16, MRPS22, MRPS23, MRPS28, MRPS31, MRPS34, MRPS6, MRRF, MSH6, MSN, MTA2, MTDH, MTHFD2, MUC5AC, MUC5B, MVP, MYBBP1A, MYDGF, MYH9, MYL6, MYO18A, MYO1C, MYOF, NACA, NAMPT, NANS, NAP1L1, NAP1L4, NASP, NBN, NCKAP1, NCOR1, NCOR2, NDUFA2, NDUFA6, NDUFAF2, NDUFB10, NDUFB9, NDUFV2, NEDD8, NELFB, NELFE, NENF, NFU1, NHERF1, NIBAN2, NIPSNAP1, NLN, NME2, NOLC1, NONO, NOP10, NOP14, NOP16, NOP2, NOP53, NPM1, NPM3, NQO1, NRCAM, NSD1, NSDHL, NSFL1C, NSRP1, NSUN2, NSUN5, NTPCR, NUCB1, NUCKS1, NUCLEOLIN, NUDC, NUDT19, NUDT21, NUFIP2, NUMA1, NUP107, NUP153, NUP214, NUP35, NUP50, NUP98, OCIAD1, OGDH, OS9, P4HB, PA2G4, PABPC1, PABPN1, PAF1, PAFAH1B1, PAGR1, PAK2, PAK4, PALLD, PALS2, PAWR, PCBD1, PCBP1, PCBP2, PCK2, PCNP, PDCD2L, PDCD5, PDCD6, PDCD6IP, PDHA1, PDIA3, PDIA4, PDIA6, PDLIM1, PDLIM7, PDS5A, PDXDC1, PELP1, PFDN2, PFDN6, PFKP, PGAM1, PGAM5, PGD, PGK1, PGRMC2, PHB1, PHB2, PICALM, PIR, PKM, PLEC, PLIN3, PLOD2, PLRG1, PLS1, PNN, PNP, PNPO, PNPT1, POLDIP3, POLE3, POLE4, POLR2C, POR, POTEE, PPA1, PPA2, PPAN, PPIA, PPIB, PPIF, PPIL1, PPM1G, PPP1CA, PPP1CB, PPP1R10, PPP1R12A, PPT1, PQBP1, PRDX1, PRDX3, PRDX5, PRDX6, PRKCSH, PRKDC, PRMT5, PRPF3, PRPF31, PRPF4, PRPF8, PRRC2A, PRRC2C, PSAT1, PSMA1, PSMA2, PSMA3, PSMA5, PSMA6, PSMB1, PSMB2, PSMB3, PSMB5, PSMC1, PSMC3, PSMC4, PSMD11, PSMD2, PSMD3, PSMD4, PSMD5, PSMD7, PSME1, PSME3, PSMF1, PTBP1, PTGES2, PTMA, PTMS, PTPA, PUF60, PYCARD, PYCR2, PYGB, PYM1, QARS1, QKI, RAB10, RAB11A, RAB11FIP5, RAB14, RAB1B, RAB21, RAB5A, RAB5C, RAB7A, RAB8A, RACK1, RAD23B, RALY, RANBP1, RANBP3, RARS1, RAVER1, RBM10, RBM12, RBM15, RBM25, RBM3, RBM33, RBM39, RBM42, RBMX, RBPMS, RCC2, RCN1, RDX, RFC4, RIF1, RIOX1, RNF213, RNF40, RNPS1, RPIA, RPL10A, RPL12, RPL13, RPL13A, RPL17, RPL18, RPL19, RPL21, RPL22, RPL23A, RPL24, RPL26, RPL27, RPL27A, RPL28, RPL29, RPL30, RPL31, RPL32, RPL34, RPL35, RPL36, RPL37, RPL38, RPL4, RPL5, RPL7, RPL7A, RPL8, RPLP0, RPLP2, RPN1, RPRD1B, RPRD2, RPS10, RPS11, RPS12, RPS13, RPS14, RPS15, RPS15A, RPS17, RPS18, RPS19, RPS2, RPS20, RPS21, RPS24, RPS25, RPS26, RPS27L, RPS28, RPS3, RPS3A, RPS4X, RPS5, RPS6, RPS6KA3, RPS7, RPS8, RPS9, RPSA, RRAS, RRBP1, RRP12, RRP15, RRP1B, RRP8, RRP9, RSL1D1, RTCB, RTN3, RTN4, RTRAF, RUVBL2, S100A4, S100A6, SAE1, SAFB, SAP18, SARNP, SARS2, SART1, SART3, SCAF4, SCAF8, SCAMP2, SCAMP3, SCO1, SCRIB, SDF4, SEC16A, SEC22B, SEC23A, SEC23IP, SEC61B, SEC61G, SEL1L, SEPHS1, SEPTIN11, SEPTIN14, SEPTIN7, SEPTIN8, SEPTIN9, SERBP1, SERPINH1, SET, SF1, SF3A1, SF3A2, SF3A3, SF3B1, SF3B2, SF3B3, SF3B4, SF3B5, SF3B6, SFN, SFPQ, SFXN1, SGTA, SHMT2, SIPA1L3, SLC12A2, SLC1A5, SLC25A11, SLC25A3, SLC25A5, SLC3A2, SLC4A1AP, SLC4A2, SLC7A5, SLIRP, SLX9, SMARCC1, SMARCC2, SMARCD1, SMARCE1, SMC1A, SMC3, SMC4, SMNDC1, SNAP25, SND1, SNRNP200, SNRNP70, SNRPA, SNRPA1, SNRPB2, SNRPD1, SNRPD2, SNRPD3, SNRPE, SNW1, SNX1, SNX12, SNX6, SON, SPAG9, SPCS2, SPR, SPRYD4, SPTAN1, SPTBN1, SQOR, SQSTM1, SRFBP1, SRP14, SRP72, SRP9, SRPRB, SRRM1, SRRM2, SRRT, SRSF1, SRSF2, SRSF3, SRSF4, SRSF5, SRSF6, SRSF7, SRSF9, SRXN1, SSB, SSBP1, SSR3, STIP1, STMN1, STOML2, STX7, SUB1, SUCLG2, SUGT1, SUMF2, SUMO1, SUPT5H, SUPT6H, SUPV3L1, SURF6, SYAP1, SYMPK, SYNCRIP, SYNJ2BP, SYNM, TAF10, TAF15, TAGLN2, TALDO1, TARDBP, TARS1, TAX1BP3, TBCA, TBCB, TBL1X, TCERG1, TCOF1, TCP1, TEX15, TFAM, TFG, TGOLN2, THRAP3, TIMCC, TIMM50, TJP1, TKFC, TKT, TLN1, TMED9, TMEM109, TMEM205, TMEM214, TMEM43, TMOD3, TMPO, TMX1, TNFAIP2, TNS3, TOM1, TOR1AIP1, TP53BP1, TP53RK, TPD52L2, TPM1, TPM3, TPM4, TPR, TRA2B, TRAM1, TRAP1, TRIM28, TRIO, TRIP10, TRIP12, TRIR, TRMT61A, TSPYL1, TSR1, TST, TTC19, TUBA1B, TUBB, TUBB3, TUBB4A, TUBB8, TUFM, TXLNG, TXNDC17, TXNDC5, TXNRD1, U2AF2, UBA1, UBA2, UBAC2, UBAP2, UBAP2L, UBB, UBE2N, UBE2S, UBE2V1, UBFD1, UBQLN2, UBQLN4, UBXN4, UCHL1, UGDH, UGP2, UQCRC2, URI1, USP10, USP39, USP5, USP9X, UTP14A, UTP3, VAMP2, VAMP3, VASP, VAT1, VCL, VCP, VDAC1, VDAC2, VIM, WBP11, WDR1, WDR33, WDR36, XRCC1, XRCC6, XRN2, YARS2, YBX1, YBX3, YIF1B, YLPM1, YTHDF2, YTHDF3, YWHAB, YWHAE, YWHAG, YWHAH, YWHAQ, YWHAZ, ZC3H14, ZC3H4, ZC3HAV1, ZC3HC1, ZCCHC8, ZFP91, ZNF326, ZNF609, ZNF638, ZYX

Column: oc6c00922_si_002.xlsx-TableS5_5NinAlkvPGO_ox-Mapped_Genes
Genes (74): ACOT1, ACTA1, ACTG1, AKR1B15, AKR1C1, CCT6B, CDK2AP2, CHCHD2, CSNK2A3, CSTF2T, CTNNA2, DDT, DDX19B, DDX5, DDX50, DYNLRB2, EIF2S3B, EIF3C, EIF4A2, FUBP3, G3BP2, GDI1, GLUD2, GNB4, H1-3, H2AC18, H2AZ2, H2BK1, HNRNPA1L2, HNRNPA1L3, HNRNPH2, HSP90AB1, HSPA1B, HSPA2, IGF2BP3, KHDRBS2, KHSRP, KRT15, KRT19, KRT75, LDHB, LIN7C, MAFK, MAGOHB, MTHFD2L, MYEF2, MYH11, PABPC3, PABPC4, PDHA2, PGAM2, PPP1R12B, RAB11B, RBMXL1, RPL26L1, RPS4Y2, RPSA2, SFPQ, SLC25A6, SNRPG, SRSF8, SYNCRIP, TCERG1L, TPM2, TPM3, TUBB4B, UBE2NL, UBQLN1, UQCRFS1, UTP14C, VAMP2, YBX3, YTHDF1, YWHAG

Column: oc6c00922_si_002.xlsx-TableS6_NinAlk_A549-Gene
Genes (1247): AARS1, AATF, ABCD1, ACAA1, ACAA2, ACADVL, ACAT1, ACAT2, ACIN1, ACLY, ACO2, ACOT13, ACOT2, ACSL3, ACTB, ACTC1, ACTN1, ACTN4, ACTR1A, ADAM9, ADAR, ADD2, ADRM1, ADSS2, AFF4, AGFG1, AGPS, AGR2, AHNAK, AHNAK2, AHSA1, AIFM1, AK1, AK2, AK3, AKAP1, AKAP12, AKAP8, AKR1B1, AKR1B10, AKR1C2, AKR1C3, AKT1S1, ALDH16A1, ALDH18A1, ALDH1A1, ALDH1B1, ALDH3A2, ALDH4A1, ALDH5A1, ALDH7A1, ALDOA, ALKBH5, ALKBH7, ALYREF, ANP32A, ANP32B, ANXA1, ANXA2, ANXA3, ANXA5, AP2M1, APEX1, API5, APMAP, APRT, ARHGDIA, ARID1A, ARL6IP5, ARPC4, ARPC5L, ASNS, ASPH, ATIC, ATL3, ATP1A1, ATP1B1, ATP1B3, ATP2A2, ATP5F1A, ATP5F1B, ATP5IF1, ATP5ME, ATP5MG, ATP5PD, ATP5PF, ATP5PO, ATP6V1A, ATP6V1B2, ATP6V1H, ATXN2, ATXN2L, BABAM1, BAG2, BAG3, BCAM, BCAP31, BCAS2, BCLAF1, BLVRB, BOD1L1, BOP1, BTF3, C11orf98, C19orf33, C1QBP, CACYBP, CAD, CALD1, CALM1, CALU, CANX, CAP1, CAPRIN1, CAPZB, CAST, CAT, CAV1, CAVIN1, CAVIN2, CBR1, CCAR1, CCAR2, CCDC12, CCDC124, CCDC137, CCDC47, CCDC86, CCND3, CCNK, CCT2, CCT3, CCT4, CCT5, CCT6A, CCT8, CD44, CD99, CD99L2, CDC37, CDC5L, CDH1, CDH2, CDK1, CDK9, CDV3, CEBPD, CEBPZ, CENPS, CEP170, CHAMP1, CHCHD3, CHD4, CHERP, CHLSN, CHMP2A, CHMP4A, CHP1, CHRAC1, CHTOP, CIRBP, CIT, CKAP4, CLASP2, CLCC1, CLINT1, CLPP, CLTA, CLTB, CLTC, CMPK1, CNOT12, CNOT9, CNPY2, COIL, COLGALT1, COPG1, COPRS, COPS4, COPZ1, CORO1C, COX5B, COX6C, CPOX, CPS1, CPSF1, CPSF6, CPSF7, CPT1B, CRIP1, CRYZ, CS, CSK, CSTF2, CSTF3, CTNNA1, CTNNBL1, CTNND1, CTR9, CTSD, CTSL, CTTN, CUL1, CUX1, CWC15, CYB5B, DARS2, DBI, DBN1, DBNL, DCBLD2, DCTN1, DCTN2, DCTN4, DCTPP1, DDB1, DDRGK1, DDTL, DDX1, DDX10, DDX17, DDX18, DDX19B, DDX21, DDX23, DDX24, DDX27, DDX39B, DDX3X, DDX42, DDX46, DDX47, DDX5, DDX50, DDX51, DDX54, DDX56, DDX6, DECR1, DERL2, DFFA, DHPS, DHX15, DHX9, DIABLO, DIDO1, DLAT, DLD, DMAP1, DNAAF5, DNAJB1, DNAJB11, DNAJC2, DNAJC8, DNM1, DNM1L, DNTTIP2, DOCK5, DPYSL2, DR1, DSG2, DSP, DSTN, DTD1, DTYMK, DUT, DYNC1H1, DYNC1I2, DYNC1LI1, DYNC1LI2, DYNLRB1, EBNA1BP2, ECHS1, ECI1, EDC4, EDF1, EEA1, EEF1A1, EEF1B2, EEF1D, EEF1E1, EEF1G, EEF2, EFHD2, EFTUD2, EGFR, EHD1, EHD2, EIF2AK2, EIF2B5, EIF2S3, EIF3A, EIF3B, EIF3CL, EIF3D, EIF3E, EIF3G, EIF3H, EIF3I, EIF3J, EIF3K, EIF4B, EIF4G1, EIF4G2, EIF4H, EIF5, EIF5A, EIF5B, EIF6, ELAVL1, EMC10, EMC2, EMC4, EMC7, EMD, EML4, ENAH, ENO1, EP400, EPB41L1, EPHX1, EPN1, EPRS1, EPS8L2, ERH, ERLIN1, ERP29, ERP44, ETF1, ETFA, ETFB, EXOSC3, EXOSC6, EXOSC9, EZR, FABP5, FAF2, FAM107B, FAM120A, FARSA, FARSB, FASN, FAU, FBL, FDX1, FDXR, FECH, FH, FKBP10, FKBP11, FKBP1A, FKBP3, FKBP4, FKBP8, FKBP9, FLII, FLNA, FLNB, FLOT1, FLOT2, FMR1, FOXA2, FOXK1, FTSJ3, FUBP1, FUBP3, FUS, G3BP1, G6PD, GAA, GADD45GIP1, GALK1, GALNT2, GANAB, GAPDH, GARS1, GART, GATAD2A, GATAD2B, GCN1, GIGYF2, GINS3, GIPC1, GLRX5, GLUD1, GLYR1, GMPS, GNB1, GNB2, GNL2, GNL3, GNS, GOLGB1, GOLIM4, GOLM1, GOLPH3, GOT1, GOT2, GPALPP1, GPC1, GPI, GPKOW, GSK3A, GSN, GSR, GSTK1, GTF2F2, GTF2I, GTF3C3, H1-0, H1-10, H1-2, H1-4, H1-5, H2AC20, H2AC4, H2AZ1, H2BC13, H2BC15, H2BC26, H2BK1, H3-3A, H4C1, HADHA, HADHB, HARS1, HBA2, HCFC1, HDDC3, HDGF, HDHD3, HDLBP, HEATR1, HEXIM1, HIBADH, HIF1AN, HINT1, HINT2, HLA-C, HMG20A, HMGA2, HMGB1, HMGCS1, HMOX1, HNRNPA1, HNRNPA2B1, HNRNPA3, HNRNPAB, HNRNPC, HNRNPCL3, HNRNPD, HNRNPF, HNRNPH1, HNRNPH2, HNRNPH3, HNRNPK, HNRNPL, HNRNPM, HNRNPR, HNRNPU, HNRNPUL1, HNRNPUL2, HP1BP3, HSD11B1L, HSD17B10, HSP90AA1, HSP90AB1, HSP90B1, HSPA1A, HSPA1L, HSPA2, HSPA4, HSPA5, HSPA8, HSPA9, HSPB1, HSPD1, HSPE1, HSPH1, HTATSF1, HYOU1, HYPK, IARS2, IDH2, IDH3A, IDH3B, IGBP1, IGF2BP1, IK, ILF3, IMMT, IQGAP1, IRF2BP1, IRF2BP2, ISCU, ITGA3, ITGAV, ITGB1, IVD, IWS1, JMJD6, JPT1, JPT2, JUP, KDM1A, KDM3B, KHDRBS1, KHSRP, KIF5B, KPNA2, KPNA4, KPNB1, KRR1, KRT18, KRT19, KRT7, KRT8, KTN1, LACTB2, LAMA5, LAMB1, LAMC1, LAMP1, LAMTOR1, LAMTOR3, LANCL1, LAP3, LARP1, LARP4B, LASP1, LDHA, LDHB, LEMD3, LGALS1, LGMN, LIG1, LIN7A, LIN7C, LMNA, LMNB1, LMNB2, LMO7, LRPAP1, LRPPRC, LRRC47, LRRC59, LRRFIP1, LSM12, LSM14A, LTA4H, LUC7L, LUC7L2, LUC7L3, LYAR, MAGED2, MAGOH, MAP1B, MAP4, MAP7, MAP7D1, MAPK1, MAPRE1, MARCKS, MARCKSL1, MARS1, MATR3, MAVS, MAX, MBNL1, MCM2, MCM4, MCM6, MCM7, MDH2, ME2, MESD, METAP2, METTL1, MFF, MISP, MIX23, MKI67, MMAB, MMGT1, MORC2, MPHOSPH10, MPRIP, MPST, MRE11, MRPL11, MRPL13, MRPL14, MRPL15, MRPL40, MRPL53, MRPL58, MRPS16, MRPS18B, MRPS22, MRPS23, MRPS26, MRPS28, MRPS31, MRPS34, MRPS6, MRRF, MSH2, MSH6, MSN, MTA2, MTDH, MTHFD1L, MTHFD2, MUC5AC, MUC5B, MVP, MYBBP1A, MYDGF, MYEF2, MYH10, MYH8, MYH9, MYL12B, MYL6, MYO18A, MYO1B, MYO1C, MYOF, NACA, NAMPT, NAP1L1, NAP1L4, NAPA, NARS1, NASP, NAT10, NBN, NCAPD2, NCBP2, NCBP3, NCEH1, NCKAP1, NCOA5, NCOR1, NCOR2, NDRG1, NDUFA2, NDUFA5, NDUFA6, NDUFAF2, NDUFB10, NDUFB9, NDUFS3, NDUFV2, NDUFV3, NELFE, NFU1, NHERF1, NIPSNAP1, NKRF, NLN, NME2, NMT1, NOB1, NOC2L, NOC3L, NOL6, NOLC1, NONO, NOP10, NOP14, NOP16, NOP2, NOP53, NOP56, NPM1, NPM3, NRCAM, NSA2, NSDHL, NSF, NSFL1C, NSRP1, NSUN2, NSUN5, NTN5, NTPCR, NUCB1, NUCB2, NUCKS1, NUCLEOLIN, NUDT21, NUFIP2, NUMA1, NUMB, NUP107, NUP153, NUP155, NUP188, NUP214, NUP35, NUP50, NUP58, NUP88, NUP98, OCIAD2, OLA1, OS9, P3H3, P4HB, PA2G4, PABPC1, PABPC4, PABPN1, PAFAH1B1, PAIP1, PAK2, PAK4, PALLD, PALM, PALS2, PARK7, PARP1, PAWR, PCBD1, PCBP1, PCBP3, PCF11, PCK2, PCM1, PCMT1, PCNP, PDAP1, PDCD2L, PDCD5, PDCD6, PDCD6IP, PDHA1, PDHB, PDHX, PDIA3, PDIA4, PDIA6, PDLIM1, PDLIM5, PDLIM7, PDS5A, PDSS2, PDXK, PELP1, PES1, PFKP, PGAM1, PGD, PGK1, PGRMC1, PHB1, PHB2, PICALM, PKLR, PKM, PLEC, PLIN3, PLOD2, PLRG1, PLS3, PLXND1, PNN, PNP, PNPO, POFUT1, POLD2, POLDIP3, POLE3, POLE4, POLR1E, POLR2C, POLR2D, POR, POTEF, POTEJ, PPA1, PPA2, PPAN, PPIA, PPIB, PPIF, PPIL1, PPIL2, PPM1G, PPP1CA, PPP1CB, PPP1R10, PPP1R12A, PQBP1, PRDX1, PRDX3, PRDX5, PRDX6, PRKCA, PRKCSH, PRKDC, PRMT5, PROCR, PRP4K, PRPF3, PRPF31, PRPF4, PRPF6, PRPF8, PRRC2A, PRRC2C, PSAT1, PSIP1, PSMA1, PSMA2, PSMA3, PSMA5, PSMA6, PSMA7, PSMB2, PSMB3, PSMB4, PSMC1, PSMC3, PSMC4, PSMD11, PSMD12, PSMD2, PSMD4, PSMD5, PSME1, PSMF1, PTBP1, PTBP3, PTCD3, PTGES2, PTGR1, PTMA, PTMS, PTPA, PUF60, PUS7, PYCR1, PYCR2, PYGB, QKI, RAB10, RAB11A, RAB11FIP5, RAB13, RAB1B, RAB21, RAB5C, RAB7A, RAB8A, RABL6, RACK1, RAD23B, RALY, RAN, RANBP1, RANBP2, RANGAP1, RARS1, RAVER1, RBBP4, RBBP6, RBM10, RBM12, RBM14, RBM15, RBM25, RBM28, RBM3, RBM39, RBM42, RBM47, RBM7, RBMX, RCC2, RCN1, RDX, RFC4, RHOA, RIF1, RNF169, RNPEP, RNPS1, RPL10, RPL10A, RPL12, RPL13, RPL13A, RPL17, RPL18, RPL19, RPL21, RPL22, RPL23, RPL23A, RPL24, RPL26, RPL27, RPL27A, RPL28, RPL29, RPL30, RPL31, RPL32, RPL34, RPL35, RPL35A, RPL36, RPL37, RPL4, RPL5, RPL6, RPL7, RPL7A, RPL8, RPLP0, RPLP2, RPN1, RPP25, RPP38, RPRD1B, RPRD2, RPS10, RPS11, RPS12, RPS13, RPS14, RPS15, RPS15A, RPS16, RPS17, RPS18, RPS19, RPS2, RPS20, RPS21, RPS23, RPS24, RPS25, RPS26, RPS27L, RPS28, RPS3, RPS3A, RPS4X, RPS5, RPS6, RPS7, RPS8, RPS9, RPSA, RRBP1, RRP1, RRP12, RRP15, RRP1B, RRP8, RRP9, RRS1, RSL1D1, RTCB, RTN4, RTRAF, RUVBL1, RUVBL2, S100A10, S100A4, SAE1, SAFB, SAP18, SARNP, SARS2, SART1, SART3, SCAF4, SCAMP1, SCAMP3, SCFD1, SCRIB, SEC16A, SEC22B, SEC23A, SEC23IP, SEC61B, SEC61G, SEL1L, SEPHS1, SEPTIN11, SEPTIN2, SEPTIN7, SEPTIN8, SEPTIN9, SERBP1, SERPINH1, SET, SF1, SF3A1, SF3A3, SF3B1, SF3B2, SF3B3, SF3B4, SF3B5, SF3B6, SFN, SFPQ, SFT2D3, SFXN1, SGTA, SHMT2, SIN3A, SIPA1L3, SLC12A2, SLC1A5, SLC25A11, SLC25A3, SLC25A5, SLC38A10, SLC3A2, SLC4A1AP, SLC7A5, SLIRP, SLX9, SMARCC1, SMARCC2, SMARCD1, SMARCE1, SMC1A, SMC2, SMC3, SMC4, SMN1, SMNDC1, SMU1, SNAP25, SND1, SNRNP200, SNRNP70, SNRPA, SNRPA1, SNRPB2, SNRPD1, SNRPD2, SNRPD3, SNRPE, SNRPF, SNTB2, SNU13, SNW1, SON, SPAG9, SPATS2, SPCS2, SPECC1, SPECC1L, SPR, SPTAN1, SPTBN1, SQOR, SQSTM1, SRFBP1, SRP14, SRP54, SRP72, SRP9, SRPRB, SRRM1, SRRM2, SRRT, SRSF1, SRSF10, SRSF11, SRSF2, SRSF3, SRSF4, SRSF5, SRSF6, SRSF7, SRSF9, SRXN1, SSB, SSBP1, SSR4, SSRP1, STAT1, STAU1, STIP1, STMN1, STOML2, STX7, SUB1, SUCLG2, SUGT1, SUMF2, SUMO1, SUPT16H, SUPV3L1, SURF6, SWAP70, SYMPK, SYNCRIP, SYNPO, TACC1, TAF10, TAF15, TAF8, TAGLN2, TARDBP, TARS1, TARS2, TAX1BP3, TBC1D20, TBCB, TBCE, TBL3, TCEA1, TCERG1, TCOF1, TCP1, TFAM, TFG, TFRC, TGM2, TGOLN2, THOC2, THRAP3, TIAL1, TIMCC, TIMM50, TIMM8B, TJP1, TKFC, TKT, TLN1, TMED9, TMEM109, TMEM214, TMOD3, TMPO, TMX1, TNFAIP2, TNPO1, TOMM34, TOMM70, TOP1, TOR1AIP1, TOX4, TP53BP1, TP53RK, TPD52L2, TPM1, TPM3, TPM4, TPR, TRA2B, TRAM1, TRAP1, TRIM28, TRIP12, TRIR, TRMT112, TRUB2, TSC22D4, TSFM, TSR1, TST, TUBA1A, TUBB, TUBB3, TUBB4A, TUBB6, TUBB8, TUFM, TXLNG, TXNDC17, TXNDC5, U2AF2, U2SURP, UBA1, UBA2, UBAP2, UBAP2L, UBB, UBE2I, UBE2N, UBE2S, UBE2V1, UBE2V2, UBFD1, UBQLN1, UBTF, UBXN4, UCHL1, UGDH, UGP2, UQCRFS1, URI1, USP10, USP39, USP5, UTP14A, UTP20, VAMP3, VASP, VAT1, VCL, VCP, VDAC1, VDAC2, VIM, WARS1, WBP11, WDR1, WDR33, WDR36, XRCC1, XRCC6, XRN2, YARS2, YBX1, YBX3, YLPM1, YWHAB, YWHAE, YWHAG, YWHAH, YWHAQ, YWHAZ, ZBTB4, ZC3H14, ZC3H15, ZC3H18, ZC3H4, ZC3HAV1, ZCCHC8, ZFP91, ZNF326, ZNF512, ZNF609, ZNF638, ZYX
